Source: Rummagene, which extracts columns of genes from supplementary tables. Genes are given as human symbols even where the study used another organism, and not in the table's order.

Genes (206): AASS, ABAT, ACADM, ACSL6, ACTC1, ADRA2C, AHCY, AK1, ALDH18A1, ALDOA, ALDOB, ALG8, AMT, APC, APOA1, APOC2, APP, APRT, AQP1, ATIC, ATM, ATN1, ATP1A2, ATP2A1, ATP7A, ATXN3, AUH, AVP, BCKDHB, BRAF, BRCA1, C9, CA2, CAT, CAV3, CCND1, CD59, CD82, CEMIP, CETP, CHRNB2, CLN5, CLN6, CNBP, COG7, COL11A1, COL1A1, COL6A1, COMT, CRYAA, CRYBA1, CRYGD, CRYM, CST3, CSTB, CTH, CYB5A, DCC, DDIT3, DECR1, DEK, DES, DHCR7, DHFR, DKC1, DLD, DNAI1, DPAGT1, DTNBP1, EIF2AK3, EIF2B1, EIF2B2, ELAVL4, ENO1, ERCC3, ETFA, ETFB, FAAH, FBP1, FGFR2, FH, FTH1, GAMT, GCGR, GCSH, GJA3, GJB1, GLRA1, GPR143, GSN, HADHA, HADHB, HBA1, HPD, HPRT1, HPS3, HSD17B10, HSPB1, ITM2B, ITPA, JAZF1, JPH3, KCNE3, KCNJ8, KCNQ4, KRT17, KRT8, L1CAM, LAMA2, LDHB, LDLR, LGI1, LIG1, LRPPRC, LTC4S, MAPT, MEFV, MLF1, MLLT10, MLLT11, MMUT, MN1, MPI, MTR, MYC, MYH7, MYO5A, NDUFS4, NDUFS7, NDUFS8, NLGN4X, NOTCH1, NPC2, NPM1, NR4A2, NSDHL, OAT, OPA3, OPHN1, OXCT1, PAK3, PARP1, PAX6, PCBD1, PCCB, PDHA1, PGAM2, PHB1, PHYH, PLP1, PMS1, PNLIP, POMC, PPP1R17, PPP2R1B, PRKCSH, PROM1, PTPRC, PTPRZ1, QDPR, RARA, RBP4, RGR, RGS9, RP9, RPS19, RPS6KA3, SDHA, SDHC, SERPINI1, SETX, SGCA, SKI, SLC19A2, SLC25A19, SLC25A20, SLC2A1, SLC6A8, SMN1, SMS, SNCA, SOX2, SOX9, SPAST, SPG7, SPTLC1, SURF1, SUZ12, TAL1, TAL2, TALDO1, TIMM8A, TKT, TNNC1, TNNI2, TNNI3, TNNT3, TPI1, TSC2, TSPAN7, UCHL1, UMPS, UROD, VSX1, WNT4, YWHAE
Column: 1471-2164-8-118-S7.xls-Feuil1-Unnamed_1
Caption: similarity searches in nucleotidic and protein databases and motif searches (Table 2). Of the 8,**7**  Additional File 7Xenopus tropicalis genes related to human disease genes. The table provided lists the human disease trait, corresponding human gene name, chromosomal location, OMIM identifier and the corresponding Xenopus tropicalis Contig identifier  Click here for file

Paper: PMC1890556
